Paper: PMC3129478
Source: Rummagene, which extracts columns of genes from supplementary tables. Genes are given as human symbols even where the study used another organism, and not in the table's order.

Column: v1.xml-Table_I-Gene
Genes (15): ADAMTS4 FABP3 FCN3 FMOD GAS6 H2AC20 HYAL2 LRRC8A MATN2 MUSTN1 OGN PLAT SLCO2A1 TCIM TNNC1

Column: v1.xml-Table_II-Unnamed_0
Genes (5): ADAMTS4 LRRC8A PLAT SLCO2A1 TCIM
